Paper: PMC10881712
Source: Rummagene, which extracts columns of genes from supplementary tables. Genes are given as human symbols even where the study used another organism, and not in the table's order.

Column: fendo-15-1362499.nxml-Table_1-Target_genes; fendo-15-1362499.nxml-Table_2-Drug_target; Table_1.docx-8-Target; Table_1.docx-9-Target; Table_1.docx-10-Drug_Target; and 4 more
Genes (7): APOB, APOC3, HMGCR, LDLR, LPL, NPC1L1, PCSK9

Column: Table_1.docx-16-Exposure
Genes (6): APOC3, HMGCR, LDLR, LPL, NPC1L1, PCSK9
